Paper: PMC9421328
Gene lists read by software from the paper's tables and supplementary files (Rummagene). Names were converted to human gene symbols, whatever the organism studied; row order is not kept.

Column: mmc1.xls-Blad1-INKA_top_10_differential_kinases
Caption: Supplementary table 1
Genes (15): CDK1, CDK2, CLK1, CSNK1D, EGFR, EPHA2, EPHB1, GSK3A, HIPK2, MET, PAK1, PRKCA, ROCK2, RPS6KA1, RPS6KA3
